Paper: PMC12660711
Source: Rummagene, which extracts columns of genes from supplementary tables. Genes are given as human symbols even where the study used another organism, and not in the table's order.

Column: 42003_2025_9115_MOESM4_ESM.xlsx-Supplementary_Data_1-Unnamed_7; 42003_2025_9115_MOESM4_ESM.xlsx-Supplementary_Data_1-Unnamed_8
Genes (200): AATF, AGAP3, AGBL4, AGO1, AKT3, AP3B1, ARB2A, ARHGAP15, ASCC3, ATP5MC2, ATXN1, AUTS2, BCL11A, BNC2, BTRC, C22orf39, CASK, CASZ1, CCAR1, CCDC171, CDIN1, CELF4, CLK3, CLK4, CNKSR2, CNTLN, CPEB4, CSDE1, DACH1, DDX31, DDX3X, DDX5, DENND1A, DHX15, DLG2, DNAH11, DPYD, EBF1, EBF2, EBF3, EHBP1, ELAVL2, ELP4, EPHA7, EXT1, FAF1, FAM204A, FAP, FBXW11, FEZF1, FIGN, FOXP2, FOXP4, G3BP2, GLI3, GRIA3, GRIN1, HAT1, HIRA, HNRNPA1L3, HNRNPDL, HNRNPH1, HNRNPK, HNRNPM, HNRNPU, HOXA2, HOXA3, HOXA5, HOXB3, HOXB5, HOXB6, HOXC10, HOXC4, HOXC5, HOXC6, IKZF1, IQCH, KCTD1, KIAA0825, KIAA1328, LCOR, LMO3, LRBA, LRMDA, MAP2K5, MAP3K20, MAPKAP1, MATR3, MBNL1, MBNL2, MECOM, MED1, MEF2C, MEIS2, MGA, MGMT, MGST1, MIPOL1, MMS22L, MPPED2, MRRF, MSANTD2, NFAT5, NLGN3, NOVA1, NPAS3, NR1D1, NR2F1, NR4A2, NRXN3, NTM, OGT, OLA1, OTP, PAX2, PAX6, PBX1, PBX3, PCBP2, PDZRN4, PEX14, PHOX2B, PLP1, POLA1, PRPF38B, PRPF39, PSMD14, PTBP2, PUM2, QKI, QTMAN, RALGAPA1, RANBP17, RBBP6, RBFOX2, RBM14, RBM14-RBM4, RBM39, RC3H2, RNF220, RPGRIP1L, RSRC1, SETD5, SFPQ, SFXN5, SKAP2, SKOR2, SLC23A2, SLC25A12, SLC44A1, SOX5, SOX6, SP3, SRSF1, SRSF11, SRSF3, SRSF6, SRSF7, ST18, STAG2, STRN3, STX18, SYNCRIP, TAF4B, TBC1D5, TBCA, TBR1, TCF12, TCF4, TENM2, TFAP2A, TFEC, THRA, TIAL1, TNPO1, TOX, TOX3, TRA2A, TRA2B, TSHZ3, TSLIG3A, UBE2B, URI1, USH2A, VSTM2A, VTI1A, XPO1, ZBTB18, ZBTB20, ZCCHC7, ZEB2, ZFHX3, ZFHX4, ZFPM2, ZFR, ZMYM3, ZNF407, ZNF423, ZNF521, ZNF536

Column: 42003_2025_9115_MOESM4_ESM.xlsx-Supplementary_Data_3-Unnamed_9
Genes (48): ARMC1, BCL11A, BHLHE22, CBLN1, CIROZ, CXXC4, CYLD, DACH1, DMAC1, DMRT3, DRGX, ELAVL2, ERFL, EVX2, FOXB2, GOT2, HMX3, IL20RB, IRX6, LBX1, LMO1, MDFIC, MDFIC2, MEIS2, MRM1, NDUFB8, NEUROD6, OTP, PAX2, PBX1, POU3F1, POU3F2, POU3F3, POU3F4, PRDM13, PSAT1, RAB28, SOX14, SP9, TBCA, TFAP2B, TLE1, TLE4, TSHZ3, UNCX, VRK1, ZNF536, ZNF703

Column: 42003_2025_9115_MOESM4_ESM.xlsx-Supplementary_Data_6-Unnamed_7; 42003_2025_9115_MOESM4_ESM.xlsx-Supplementary_Data_6-Unnamed_8
Genes (46): AATF, AGO1, AP3B1, ARB2A, CELF4, CLK3, CLK4, CSDE1, DDX31, DDX3X, DDX5, DHX15, HNRNPA1L3, HNRNPH1, HNRNPK, HNRNPM, HNRNPU, MBNL1, MBNL2, MED1, NOVA1, PCBP2, PRPF38B, PRPF39, PTBP2, PUM2, QKI, RBBP6, RBFOX2, RBM39, RC3H2, RSRC1, SFPQ, SRSF1, SRSF11, SRSF3, SRSF6, SRSF7, SYNCRIP, TAF4B, THRA, TRA2A, TRA2B, TSLIG3A, XPO1, ZCCHC7
